Gene lists read by software from the paper's tables and supplementary files (Rummagene). Names were converted to human gene symbols, whatever the organism studied; row order is not kept.

Genes (82): HSPA1A ESRRG NRXN1 CST3 MACROD2 PIP4K2A MAPK10 P4HA1 SNAP25 DSCAM SGK1 PDZD2 DPP6 DKK3 PDE4D ROBO1 FGF12 SPOCK1 AFF3 NEGR1 LRRC4C APOE AVEN FSTL5 CHRM5 SYT1 USH1C CSMD1 MT3 FGF14 NAV2 MDGA2 SPARC ACSBG1 OPCML SCRG1 CDK19 CLU ADGRL3 PON2 MAG CALM3 KLK6 EXOC6B ENPP6 TUBB2B UCHL1 SCG5 GRIA4 CHN1 RGS7 SEMA5A GRM7 SPARCL1 TUBA1B LRP1B RORA NRCAM ADAMTS18 DTNA NRG3 LGALS1 DAB1 RANBP17 RBFOX1 MT1E MYLK MAP2 LRRTM4 MAP1B PCSK1N SMOC1 RAMP1 PTN S100B PARD3B PHACTR1 KLHL32 GPM6A PMP2 FRYL CNTN1
Column: 41467_2022_28626_MOESM5_ESM.xlsx-Oligo1-row_names
Caption: suggested an OPC identity we compared our data to the dataset from Zhong et al.**3**  Supplementary Data 3

Genes (64): SNAP25 CST3 COXFA4 LRRC4C RAB30 ANKRD26 LRP1B PHACTR1 APOD LSAMP OLIG2 ROBO1 LRRTM4 CSPP1 PON2 CD9 MAGI1 OLIG1 PTN RNASE1 AFF3 CNTNAP2 MT2A DTNA SGCD TMSB10 B2M CHRM5 TUBB2B PPFIA2 PPP3CA MYLK NEGR1 OPCML APOE KAZN FGF14 GRID2 MAN2A1 SGK1 DPP6 PDZD2 GPM6A S100B TF MT1E TRPS1 ACSBG1 MAP1B MAPK10 RGCC RBFOX1 MACROD2 ZNF708 NAV2 ERBB4 DBI SFMBT2 LGALS1 CNTN1 CLU TMEM151A SPARCL1 PDE4D
Column: 41467_2022_28626_MOESM5_ESM.xlsx-Oligo2-row_names
Caption: suggested an OPC identity we compared our data to the dataset from Zhong et al.**3**  Supplementary Data 3

Genes (94): RGS7 UCHL1 MACROD2 TUBB2B SGK1 PPP1R14A PTN KLK6 SPOCK1 RANBP17 ENPP6 KLHL32 DBI PHACTR1 MAPK10 LRRTM4 LRRC4C USH1C ALDOA CDKN1C TF UQCR11 SIRT2 LRP1B B2M PCLO NAV2 MSI2 CNTNAP2 SMOC1 SFMBT2 TRPS1 MAPK8IP1 PDZD2 SPP1 TUBB4B FSTL5 MDGA2 TMSB10 MAGI1 DMD RNASE1 SCG5 CDK19 ACSBG1 EXOC6B SPARC PPFIA2 FTL LGALS1 SYTL2 CD9 KAZN PARD3B TMEM151A OLIG1 ADARB2 MAN2A1 DTNA CRYAB RGCC PMP2 GRIA4 RYR2 APOE SPARCL1 ADAMTS18 PON2 TUBB2A NEGR1 AFF3 PPP3CA S100B ROBO1 ERBB4 ADGRL3 RAB30 LSAMP ITGB8 PRKCB BHLHE41 SCRG1 RELL1 CA2 MAP1B HSPA8 GRID2 SEMA5A SETBP1 CSPP1 MYLK TUBA1B RBFOX1 PDE4D
Column: 41467_2022_28626_MOESM5_ESM.xlsx-Oligo3-row_names
Caption: suggested an OPC identity we compared our data to the dataset from Zhong et al.**3**  Supplementary Data 3

Genes (100): MAP2 ENPP6 PPP3CA CRYAB BASP1 NEGR1 SLC1A2 BRINP3 CSMD1 APOE COL11A1 NUPR1 TPPP3 KLF12 GRIK1 CELF2 SNAP25 S100B TUBB4B PDZD2 FRY FGF14 SCRG1 GRM5 KLHL32 RGS7 GRIK2 TMSB10 LRRTM4 IGF1R ACSBG1 GPM6A CNTNAP2 VEGFA PTPRM CA2 SPP1 NRCAM TNR CCK USH1C GRM7 PLCB1 VSNL1 DPP6 P4HA1 CDH4 AGMO FGF12 ERBB4 RTN1 ADGRL3 SLC8A1 VCAN DLGAP1 LSAMP EXOC6B RNASE1 SOX6 KAZN CST3 MAG ADARB2 RGCC NRGN SCN1A APOD GAL3ST1 GRID2 LRRC4C PCDH7 PCSK1N CNTN1 DCC SPARCL1 KLK6 BCAN DGKG MYLK STMN2 TUBA1B SCG5 DSCAM CTNNA2 CDK19 OPCML MMP16 MT1E SYT1 S100A6 NRG3 MDGA2 RORA GPC5 SIRT2 UQCR11 MT3 HSP90AA1 ATP2B1 SLC35F1
Column: 41467_2022_28626_MOESM5_ESM.xlsx-Late_OPC3-row_names
Caption: suggested an OPC identity we compared our data to the dataset from Zhong et al.**3**  Supplementary Data 3

Genes (105): TUBB2B MEF2C DKK3 CCK BEX1 LRRTM4 PTGDS SPTAN1 HSPA1A SLC1A2 PDZD2 LMO4 NEDD4L LRRC4C CAMK2B SYT1 CHRM5 LGALS1 KCNAB1 VSNL1 GRIA4 CHN1 CREG2 UCHL1 NEGR1 SEMA5A FRY CDKN1C AFF3 MAP1B PKM CA2 TUBA1B TMIGD3 PDK4 STMN2 NRXN1 PPP1R14A NAPB MAG SGCD DPP10 CALM3 ENO2 ADAMTS18 TPPP3 CST3 SLC1A3 CAV1 SLC25A46 RBFOX1 OPCML FTL SCG5 DPP6 GPM6A OLIG1 MDH1 CNTN1 RTN1 TMSB10 SPARCL1 CPE SNAP25 HSP90AA1 UTY ENC1 GAP43 CD9 AVEN ACSBG1 BASP1 THY1 MT1E CLU PLLP NEFL SCRG1 YWHAH MACROD2 HSP90AB1 LAMA2 TAGLN3 DNM1 ITM2A MAN2A1 APOE MT2A COXFA4 RORA TUBB2A SPOCK1 LRP1B CSPP1 NRGN PPFIA2 ALDOA RNASE1 PCSK1N NAV2 RAB3A RBP1 ATP2B1 S100B PTN
Column: 41467_2022_28626_MOESM5_ESM.xlsx-Late_OPC2-row_names
Caption: suggested an OPC identity we compared our data to the dataset from Zhong et al.**3**  Supplementary Data 3

Genes (83): TRPS1 PPFIA2 PDZD2 THRB DPP6 SPARCL1 MDGA2 CAV1 BASP1 FGF12 INPP4B RGCC S100B CNTNAP2 RANBP17 CRB1 SMOC1 PCSK1N MYLK CHN1 FGF14 RGS7 SNAP25 USH1C PON2 MSI2 SCRG1 RBFOX1 AFF3 SGK1 OLIG2 CD9 ACSBG1 NUPR1 HDAC9 P4HA1 SLC8A1 VCAN LGALS1 SFMBT2 SGCD ZNF708 CST3 TUBB2B ENPP6 NAV2 ADGRL3 MACROD2 LRRTM4 SPARC SCN1A LRP1B NRXN1 SLC35F1 MAPK10 MAP2 NRGN DTNA PTN VSNL1 GRM7 RORA GPM6A UBC NRCAM RIMS1 PCLO UCHL1 RNASE1 GRID2 CA2 KLF12 SYT1 B2M MAP1B LAMA2 LRRC4C PHACTR1 NRG3 GRM5 SEMA5A PDE4D OPCML
Column: 41467_2022_28626_MOESM5_ESM.xlsx-Late_OPC1-row_names
Caption: suggested an OPC identity we compared our data to the dataset from Zhong et al.**3**  Supplementary Data 3

Genes (254): CACNA2D3 TAFA2 PALLD CHST9 DDAH1 CTNNA2 KCNMA1 NBEA FGF14 SORBS1 ARHGAP32 PRRX1 TMSB10 THSD7A RIMS2 LGALS1 CELF2 NLGN4X SIRT2 ADGRL3 BCAN RORA PDK4 CDH13 DYNC2H1 MBP PLEKHA5 TMEM178B PPP3CA GPM6A KLK6 CSMD1 GRIK2 APOE SLC1A2 CST3 SORCS1 MT1E SLC24A3 MMP16 MAST4 SYT1 RGS7 LUZP2 TF PTPRG NRCAM DLGAP1 CADPS NTRK3 CRB1 FERMT1 FLRT2 NCALD COL9A1 CA2 PID1 SPARC DMD CHN1 FAM110B SNTG1 PLP1 UBC LMO4 PCSK1N CRYAB MAML2 MAPK8IP1 COL11A1 MAP1B HECW1 PTN BRINP3 SORCS3 ACSBG1 RAB30 SGCD MYLK PARD3 ZNF708 RFX3 RALYL MYT1L GRID2 MSI2 FMN2 KCNAB1 LRRC4C CA10 MDGA2 IGF1R PCDH7 NEBL HS6ST3 SOX2 SPP1 KCNIP1 CLU LIMCH1 ARPP21 CDH10 ASCL1 TMEM108 RIMS1 PDGFRA RBMS3 KCNQ3 ATP1B2 MPPED2 MT1X THRB ATRNL1 ERC2 B2M MAP2 GRM7 PDZD2 NLK DCC CNTN3 KALRN APC2 SEZ6L IQGAP1 SOX6 NKAIN3 TMEM132B SFMBT2 PITPNC1 PLCB1 NOL4 POU6F2 TUBA1B DSCAM CPE CNTN1 PTGDS CCSER1 KAZN SOX5 SLC1A3 CSGALNACT1 UST PDE4D ESRRG DIAPH2 LHFPL3 DAB1 PRKD1 HSPA1A HSP90AA1 ENPP2 KCNIP4 ADAMTS18 PKM CHL1 PCDH15 CYTH1 SLC35F1 MACROD2 TMCC2 FOCAD SMOC1 PTPRN2 CDK19 ARHGAP42 SEMA3E MAPK10 TAFA1 NRG3 DCLK2 RGCC SLC8A1 TNR GRIK1 DGKB KCND2 ERBB4 TMEM132C CSMD3 NALF1 FGFR2 BASP1 NRXN1 KIAA1217 APCDD1 TMEM63A CNTNAP5 SCRG1 CAMSAP2 PTPRZ1 SNAP25 OPCML SPARCL1 KHDRBS3 OXR1 SPOCK1 LSAMP DPP6 TMEM132D ADARB2 TOX MAN2A1 MGLL EXOC6B DTNA ATP1B1 FTL GRIA4 ATP2B1 OLIG1 RAMP1 STXBP5L PDE7B FGF12 OLIG2 OTUD7B TMEM151A ADCY2 S100B HDAC9 KLF12 MT2A PPP1R14A KLHL32 NXPH1 SATB1 SHISA9 DPP10 FRYL PIP4K2A NEGR1 DGKG SCN1A TRA2B NAV2 PDZRN4 FRY SYNE1 ZFPM2 SEMA5A TPPP3 PPFIA2 LRRTM4 ALK VCAN CHRM5 CDKN1C XKR4 DBI GRM5 LRP1B NTRK2
Column: 41467_2022_28626_MOESM5_ESM.xlsx-Early_OPC2-row_names
Caption: suggested an OPC identity we compared our data to the dataset from Zhong et al.**3**  Supplementary Data 3

Genes (355): TAFA1 DGKG BICRAL KLF12 CHST9 PLCB4 KCNQ3 PARD3 MAML2 SOX9 NFAT5 NCS1 COL11A1 PDK4 TF CSMD3 FGF14 COL20A1 CDH8 KLHL32 NRCAM NLGN4X DDAH1 NLK CNKSR2 NEBL RGS2 RAB30 HSPB1 IGFBP2 LMO3 GPR17 SEMA3E TRPS1 SAT1 ZZEF1 ALDOA CNTNAP5 GPM6A ADCY2 KCNIP1 KCNH1 ARHGAP42 MEF2C DCLK2 ADAMTS18 SPP1 VIM CYB5D2 OXR1 ARPP21 GRM7 KHDRBS3 MAP1B LSAMP ZFYVE16 RBFOX1 UST ELAVL4 SPARCL1 SNTG1 NCALD CSGALNACT1 XRN1 RIMS1 FERMT1 FZD3 PRRX1 PDZRN4 HBA2 SHISA9 VEZT CSMD1 SEZ6L LIMCH1 OPCML ABLIM1 ADGRL3 CDKN1C KPNA2 SYNE2 TIMP1 ETV1 KLF6 BEX1 BCAS1 GRIA4 EGR1 KCNT2 ENPP2 RYR2 POU2F2 SH3GL2 PRKD1 NTNG1 ANKUB1 ELOVL7 CFAP95 TPPP3 LGALS1 SLC8A1 GRIK2 CHRM5 TENM3 VCAN SATB1 KCNMA1 SPTBN1 VDAC1 PPP3CA PHACTR1 COL6A1 LRRN3 GAD1 BRINP3 BHLHE41 TTC9B AGMO PTPRG EYA4 NALF1 NOL4 RARRES2 S100B MBP NTRK3 NKAIN3 DGKB OLIG2 APOE APOD DUSP1 IER2 ATP1B1 KAZN TMEM108 NRG3 BTBD8 CRYAB CD9 SYTL2 RIMS2 LRRTM4 HTRA1 KLK6 MT2A SCG3 GNG3 TRIM37 PDGFRA PITPNC1 GRID2 PLAT CDK19 PDZD2 HAPLN1 TNR KCNIP4 RANBP2 STXBP5L DPP6 MEIS2 SYT17 DLGAP1 MAP2 BASP1 CAPS2 MAN2B1 RNF152 BCAN HBA1 PRELID2 DSCAM SCRG1 DMD ASCL1 PLS3 DLL3 MAN2A1 SOX2 IQGAP1 ST8SIA1 DPP10 DIAPH2 ROBO1 ZBED8 ROBO2 GRIK1 ATP1A2 PPP1R14A HMOX1 ARC EMP2 DTNA FABP7 ZNF708 REEP1 MAPK8IP1 SGK1 SLC35F1 LAMA4 LRP1B TMCC2 CCSER1 CDH13 TMEM132C GNA13 DCC HBG1 ZFPM2 HOPX TUSC3 SALL1 CELF2 TUBB4B COL9A1 RHOC PCSK1N SOX11 CTNNA2 RNF144A SCN1A KCTD1 NSMF FOS PFKFB3 LMO4 RAB3B CNTN1 CYTH1 ASAH1 ID2 EGFR SFMBT2 MT3 THSD7A MYT1L TOX ATP1B2 PIP4K2A ACSBG1 PCDH15 RHOJ SLC25A46 RDH11 FRYL GAP43 CHL1 PARD3B BMPER NTRK2 LRRC4C DDX18 MOK AK9 SORCS3 BGN UBE2C OTUD7B GRM5 LY6H JAK1 PCDH7 NEFL PDE7B MACROD2 RBP1 UTY STK33 LRFN5 KCND2 COP1 CST3 C1QTNF4 CNTNAP2 LAMA2 OSBPL6 EXOC6B MT1M CD59 CA2 RALYL ADARB2 CA10 B2M CSPG4 FAM110B TMEM132D NEUROD6 PTPRZ1 FLRT2 INA DZIP1 TMEM65 AKAP12 HS6ST3 SOX5 CADPS MYLK SPRY1 ASTN1 STMN2 TAGLN3 HAX1 SLC24A3 FGF12 NUPR1 USH1C XKR4 GRIA1 MDGA2 RIT2 RBMS3 PID1 INSYN2A RAMP1 ISG15 MPPED2 LHFPL3 LUZP2 FSTL5 SMOC1 SOX6 PLCB1 GPC6 SDK1 UBC CRIP2 IGF1R MGLL NXPH1 OLIG1 KCTD16 DPYSL3 CTNNAL1 NRXN1 SPOCK1 PLP1 RORA SLC1A2 MMP16 KXD1 DBI ATRNL1 NKRF TMEM151A POU6F2 GABRB3 CAMK4 RNASE1 CPE APCDD1 NEFM HBG2 CDH10
Column: 41467_2022_28626_MOESM5_ESM.xlsx-Ealry_OPC1-row_names
Caption: suggested an OPC identity we compared our data to the dataset from Zhong et al.**3**  Supplementary Data 3

Genes (695): CISD1 CCT3 JMJD7 PARK7 SAT1 QKI LMF1 TCF12 VDAC2 C2orf68 ZBTB8B EHD1 ACTB UQCR11 FA2H MDH2 MAD2L2 NME4 NKX2-2 PXK ELAC1 TUBB3 ISCA2 AKR1B1 CYB5R5 CNRIP1 NME1 CYC1 POLR2J BEX1 LIPA CBX5 NDUFS8 SYS1 LAGE3 RPLP2 PRDX4 SLCO3A1 RPL13 HMGN1 SNRPE PDZD11 EVI2A ALKBH2 FKBP1A TUBB4A CALM3 CELF2 RPL27 ESF1 RPL34 HTRA1 LAMTOR5 LSM7 CLASP2 RTN4 NDUFA6 PMP22 RPL11 TMTC2 MLLT11 TJP1 SNRNP27 FUNDC2 ADGRB3 NPM1 PSMB1 MRPL38 CNN3 VDAC3 SERPINE2 ITM2C GRM3 PPP2R1A RPS24 ATP1B1 ABHD16A COTL1 NUP42 CST3 IFI27L2 SOX6 THY1 ZNF660 PIP4K2A ATP6V1G1 PIK3R2 SNRPG PSMB2 METTL1 ADRM1 ETV5 PTPRZ1 TUBB2A RNF7 SLAIN1 GRID2 RNF103 ARHGAP21 SNRPD1 TXNL1 OPHN1 RPL10 EIF3I H2AC20 SPTSSA MTCH2 EEF1G MRPS18A MRPL55 COX7A2 PDCD5 ATP1B2 MPC2 GAB1 TCEAL2 MAGED2 LUZP2 PSMA7 SPCS2 C1orf21 RPSA NUDC SECISBP2L ILF2 CFDP1 LANCL1 F2R SCG3 ATXN1 TMSB10 PTMA APEX1 VKORC1 ZC2HC1A PTPRD SLC25A5 ATP6V0D1 CRIP2 LIMCH1 SARAF SNRPD2 LRP1 PMP2 IP6K2 NDUFB8 TMEM9B PRMT1 RPL12 RHOC MAG TXNIP TXNDC17 LAMTOR2 PSMC3 LYSET SF3B4 FOXK1 TMEM147 ELMO1 NDUFS5 AASS RPL31 RBM7 COX5A PHLPP1 MRPL13 SCRG1 CCDC167 RPL7L1 TRAPPC2B QDPR BAD BBLN TUBB2B ARHGAP23 CSRP1 MARCHF1 UQCRQ ARF5 RPL7 RPL23A RGCC PUF60 RPS12 NEDD8 ARL2BP NDUFB11 UFC1 DHCR7 NPAS3 CCND1 DYNLL1 NDUFA11 PFDN5 RPS19 PCDH9 S1PR2 NDUFB1 SPTAN1 MTUS1 H2AZ1 TMEM97 PPP1R10 CAMK2N1 GSTP1 IDH2 PSMB5 UGT8 PLCL1 HBE1 COX6C DNAJC6 RNASE1 SSB GTF3C6 GEMIN7 ARPP21 NDUFB2 CYTH2 RPL27A RPS4X PLEKHB1 MRPL53 CIAPIN1 HAUS1 BTF3 NDUFAB1 NUCLEOLIN MAP4K4 ATP1B3 FAM107B PRRT2 SNRPC CCT8 CD320 CCDC124 NDUFA13 TDG RPS3 CLPP RPL9 LAMP2 SGK1 DCX MRPS21 SUN2 EEF1B2 NCAM2 MBP TRIB2 HBA2 FIBP TXN2 DPYD POP7 SUB1 AMER2 PRDX5 NOL12 PTGDS RAB31 NDUFB10 EIF3K RPL36AL RPLP1 GSN DAD1 ATP6V1F DNAL4 ZNF22 RPL18A FHL1 SCG5 XRCC6 RNF220 ARLN CFAP20 ERMN PET100 PTK2 DAB2 NGRN CEP295 COA3 USP54 IDH1 FIP1L1 SERF2 ANKS1B BANF1 ENO1 UGDH SPOCK3 FNBP1 SPOCK1 DST SF3B5 SON COXFA4 TMEM208 DOCK10 MAP2 PSMA1 CD63 GPRC5B SRP14 GPR17 PICALM DNM3 BSG RPL35 RPL15 MAGI2 DLG2 RPL24 MAL PSMA4 LBH AUTS2 CARNS1 NUDT1 NKAIN2 HNRNPUL2 TAGLN3 LDHA NPDC1 HSPA2 OSBPL1A RTN1 RPLP0 PDGFRA POLR2G MYRF GPX1 MEST SNRNP25 EGR1 RSL1D1 FOS LSM5 PTPRK EDIL3 RPS14 ZEB2 PCDH20 ARPC2 ZNF564 LDHB ASF1B MARCKS NRXN3 IK RBMX ADGRG1 UQCRC1 ABCB6 DCTN3 RPL10A SIK3 STMN4 MRPL27 FRMD4B MYL6 RPS15 HSBP1 ASPM ENPP2 PTN HMGN2 RPL5 MRPL51 ZNF580 DDX39A ARL4A ANKRD36B FASTKD5 RPL6 GCSH PSMD4 RNPS1 TF RPS27A EIF4E TTC3 UQCR10 PSMA6 NICOL1 WWOX ORMDL1 UBB NOP10 UBE2L6 AP2S1 NFASC RAMP1 PSMB3 PLP1 SSR2 RNASEH2C SKP1 ACTG1 RAPGEF5 MRPS28 BCAP31 TRMT2B NDUFA7 BEX2 HMGA1 ISY1 SCAND1 EDF1 B3GAT1 ZBTB20 PSMC1 CDH20 POMP GRIA2 CUEDC2 RNMT PDE4B LSM3 DCTPP1 SHTN1 ARL16 DDAH2 KPNA2 FABP7 SPP1 LAMTOR3 SRSF10 SWAP70 RPL32 ELAVL3 PSMD8 RABAC1 SOX4 RHNO1 APLP1 PRUNE2 NDUFB6 LEPROTL1 FRYL RPL37 RPL39 SKA2 MAP3K13 RTF1 RPS5 EEF1D RPS20 CERCAM RPS9 RPL36 UQCRH COMMD6 NDRG1 GLUL NCAM1 GAP43 PFDN1 DYNLT1 PTP4A2 NACA RPL35A ITM2A EIF4EBP2 SSR4 SORT1 UBL5 NDUFA3 WDR83OS CDK4 CCT2 TMA7 RPL19 UCHL1 PSMA2 NUTF2 RPS26 COA8 FRMD5 HSPA1B COX6A1 ABCA2 CD59 GPM6B COPE LSM4 GAPDH CHID1 PSMB6 UQCRFS1 ZAN TOMM7 PAGR1 ZCCHC17 DNPH1 NHP2 TMSB15A SNRPD3 TWF2 ATP8A1 CLDN11 EIF4A3 FAM53B TRUB2 EEF1A1 TMCO1 AGAP1 YIF1A SLC25A11 SPIN2B TTLL7 PPP2R2B TSC22D4 RPS28 PKM STRAP RPS15A RPS7 HSPA1A IER2 ROMO1 SH3GL3 COX4I1 RPL14 PKIA GADD45GIP1 TSPAN3 CNTN2 SQLE COL22A1 RPL30 ANK2 WDR54 RPS18 MED19 TMEM160 FTL TUBB COX6B1 CIAO1 MAP7 APP TOMM5 GSTK1 ANAPC11 DBI DLG1 PGAM1 SUMO1 TBCA POLR2L TIMM13 AKAP6 CMTM6 RPL41 IER3IP1 NRXN1 UBE2E3 PRDX2 PMF1 ZNF17 SUMO2 RPS11 FGFR2 COL9A1 TMEM11 HMGB1 RDH11 OLIG1 CNTN1 UQCRB CNPY2 ATP6V0E2 HAUS7 RCN1 TSPAN6 NDUFS6 RPL3 ZSWIM7 MAGED1 SULF2 RPL8 S100B RPL22 EIF4EBP1 RPS23 PHPT1 ZNF286A SEC61G MAN2A1 SRI RPL37A TRAPPC5 MEF2C VPS29 PAFAH1B3 RPS29 APBB2 RHEB DIP2B MYL6B ANK3 BIN1 EPN2 TPI1 SF3B6 RPL26 DDX17 ERCC1 RPS13 ALCAM RAN TECR NREP ZNF827 ESCO2 SDCBP TOMM6 ELOF1 AP2M1 GPM6A RPS25 DIP2C FXYD6 ID2 CDC123 FMNL2 RBP1 FAM32A NDUFA8 UNC5C SNTG1 SCD BCAN TRIM2 TIMM8B TSPAN7 CBX3 RPS3A RPL7A YWHAZ TUBB4B SYNJ2BP POLR2E RPS27 GOLM1 CHML SNRPB2 TPM3 SLC44A1 RPAIN CNP TMEM165 RCN2 PPIA DOCK9 VDAC1 FGF12 PHB2 NCBP2AS2 NCBP2 MRPL41 RPL4 RPL18 METTL21A MOBP SSBP1 RBM8A PLAAT3 FAU PCSK1N CHMP2B TMSB4X MOG CELF6 SEMA4D MBNL2 NCALD THYN1 HSD11B1L PPT2 H4C3 CLDND1 HSD17B10 HIGD1A CUTA RPL29 HMGN3 LIMA1 CA10 EIF4H BCHE
Column: 41467_2022_28626_MOESM6_ESM.xlsx-Study_Fetal_Zhong_et_al-gene_short_name; 41467_2022_28626_MOESM6_ESM.xlsx-Study_Fetal_Zhong_et_al-gene_id
Caption: next identified genes that were differentially expressed over time using Monocle3 v0.2.3.0 (Supplementary Data **4**)  Supplementary Data 4

Genes (1205): CFL1 AP2M1 RPL13A OTUB1 RPL15 DIMT1 YWHAQ KLF6 RPS28 PEX5L CXADR PABPN1 SMARCA4 PRUNE2 HIGD1A NEGR1 TAS2R14 GABARAPL2 PCDH10 NPAS3 RPL13 RAD54L2 DAZAP2 COMMD1 AGMO LSAMP ARHGAP33 CERS2 RAB30 COG5 FIS1 SMARCC2 EFHD1 TMEM165 MEIS1 GRID1 SEMA6D RPL7 SEC13 MUS81 RPL27A MITF CAPN2 CDKN1B TERF2IP CHCHD2 DIABLO TUSC1 EXOC7 ERC1 STMN4 STAT1 MTG1 TRPC1 TMEM170A PSRC1 VWA1 MAMDC4 COPS8 PSMB4 PICALM SFRP1 ZNF677 ATXN2L MAU2 APBB1 ERBB4 QDPR MYO18A BAZ2B HM13 TMEM230 AKT1S1 ALKBH5 ZEB2 ARHGEF1 PTPN23 GABBR1 MBD5 PLEKHG1 ACTG1 CALCOCO1 TJAP1 RMND5A NDUFA7 RAB7A SLC35E2B TOM1L2 CDK19 TMEM63A CREG1 SMARCE1 CNTN2 GAPDH HBEGF KCTD1 TCEAL3 RNPC3 NDUFB7 CHN2 GSTO2 MRPL33 GIGYF1 EIF4G1 RPL36AL PSMF1 RDH11 UQCRB PTN TAB1 C1orf198 FAU SLC9A9 MPV17 PTMA SERPINI1 CEP170 H3-3B RABGEF1 PEAK1 ATE1 CSNK1D DLG1 DUSP1 RPS25 FBRS SLC25A23 TSG101 RPS26 DNAJC8 MEF2A GAB2 MGAT5 ELF2 TNS1 RPP21 FASN RAPGEF5 HARS2 PTBP2 BPNT2 MAPK10 APCDD1 CTNNA3 USP11 STX16 CBX4 EDF1 ZFAND3 MID1IP1 TAF10 JMJD1C ZNRD2 CD82 TMCC1 PRRG1 PTPN22 NCOA1 PCGF5 AOPEP TTLL7 DMXL1 ZHX1 MRPL32 RGS7 NDUFB9 PEX5 PLXNB3 SETD7 YWHAE RNF220 RPS27 GPR108 MYADM PABPC1 DKC1 BLOC1S6 BRAF CFTR IVD GNAS BRI3 DYSF CALM1 ZDHHC14 ZBTB47 HSP90B1 POLR2E GRIN2A SPPL3 PLEKHB1 C2orf69 SHROOM4 RABAC1 RPL7A GUK1 PAQR3 ADGRB3 AKAP9 ERBB3 ART3 GNAQ HMGN3 DST GRM3 FAM13C ZNF292 SGCD POGK RPL10 RAB5C TEX14 SPATA13 AHI1 TAF7 COL9A3 CACNA2D4 NCKAP5 POLR2I SLC24A2 ZMYM6 ARF5 WDR45 CACNA2D1 RGS11 RBMXL1 TMEM135 KDELR2 AMOTL2 TRAPPC1 FTO CERCAM CAMKMT ANKRD36B SVIP FBXO16 CD9 MAP3K12 SPTLC1 SET ANKRD36C CNPPD1 NDUFB6 BABAM1 TMEM259 EEF1A1 ZCCHC7 RPLP2 ASB3 BTBD9 ARMC8 UNC5C KLHL11 TNKS FKBP8 ACACA NFIA RPLP0 PLD1 REST PTCH2 UNC13D SRPK3 MKRN1 USP47 CSRNP2 RPS19 STRN4 IER5 PRKCA TYK2 ARL6IP1 PSME3 SYT16 HDGF NCDN COMMD3 FRMD5 PRPF3 NCAM2 MACROD2 PRKAR1A ACTN4 RERE CTDNEP1 PPP5C MTRR VPS13B RPS27A LARP1 CYB5R3 HNRNPH1 YWHAB AGPAT4 OLIG2 ARAP2 SECISBP2L PSMB5 TCP1 LPP ARHGEF2 NENF MYO10 TENM3 ZC3H11A LHPP TLN1 ATN1 CDKAL1 TSC22D4 BLCAP SMIM7 MRPL43 ATP6V1B2 FAM219A CIPC FNIP1 EXOC6 RTKN PAQR8 ABHD17B PHKG2 ALYREF TMBIM6 ARF3 RHOBTB3 KLF13 PET117 DYRK4 CCDC92 ERMN CLK3 PPIA ALDH3A2 ALDH6A1 EPCAM C10orf90 KNOP1 ARFGEF1 PLEKHG3 ITM2B HPS4 H1-10 MPHOSPH8 CAMK2N1 GAB1 PNN STMN1 TSPAN31 ZNF428 GPS2 ADAM10 TBC1D12 PAFAH1B2 VAMP3 HACD2 RPL12 CCNL2 PNPLA2 INO80C ANKRD17 AGTPBP1 SHROOM3 RHOU YPEL3 PPM1H SPOCK3 PPP2CB SEC62 SPATA6 TRPV3 DNM2 AKT3 ZNF410 OMA1 FER CDK2AP1 DOHH THAP5 ZDHHC9 CDKN2C AGAP3 ATG4C NBL1 DNM3 MRPL49 SSBP2 ASH1L SHB ADAMTS14 HMGB1 RPL34 DTNA DOCK1 EIF1AX ARHGAP23 ANXA5 PTPRJ ZNF609 RPL24 TRMT2B DNAJB1 CTDSP2 DIP2C MRPL30 DRAP1 PTP4A2 QKI OAZ1 ZDHHC8 ADAR DTX3 CTBP1 MAPT PAN3 SLC5A11 SLC7A14 TARDBP JAKMIP2 PPP1R8 ARHGEF40 BCKDHA BIRC3 TEAD4 HSPA1B CENATAC GAS1 TMA7 SLC6A9 CLDND1 CSNK1A1 MIF SCAPER FAHD1 CDK5RAP3 AP3B1 KCTD10 TIA1 RAB37 EFHC1 IGSF1 RNF217 CLASP1 CBX7 RPL14 LRP2 BCL2L2 ZNF565 NAALADL2 RPL11 ZNF638 PSAT1 CCNL1 SCARB2 KMT2D TSPAN3 MSL1 HADH SUPT3H SHROOM1 HAUS4 FMNL2 CHMP1B PHF21A MOCS1 RELN KPNB1 SLC13A3 FTL SERINC5 CELSR2 KLF9 STK39 MYH7B EDC4 UBE2A RPS18 PHLDB1 LTAP1 SH3GL3 TPGS2 EIF5AL1 ZSCAN18 RUFY3 PRH1 DUSP7 SLC25A5 SRSF1 CCNY RBM5 SLC39A11 NRXN3 CNP MAP4K5 GPHN SPMIP2 SH3D19 ZMYM2 CADM2 ZNF506 POLR2M LEPROT CPNE2 SEC14L5 SHTN1 TANC1 FBXL17 AFF3 PGM3 LRRC63 PDE4B RFX3 POU3F3 FN3KRP KLHL32 TXNIP CD81 S100A1 DNAJC6 TSPYL4 CCNH DDX3X SAMD12 UGGT2 CHCHD3 JOSD2 PPP1R9A TRAPPC10 SOX10 TLE4 TPPP RHOT1 YBX3 MON1B ATP1A1 TBL1XR1 PLEKHB2 COX8A EIF6 REV3L RPL32 CDC42EP1 SIK3 DPYD ZNF652 MAGI2 CC2D1B CLIC4 LYNX1 DDB1 IGSF8 NOMO1 DYNLT3 RPL9 MVB12B MRPL41 ZNF146 BNIP3L MPRIP HYPK H2BC5 FKBP4 ATP6V1G2 TMSB4X PTGR2 H4C3 CD74 SNAI1 PDE4D RPL6 CLCA4 NT5DC1 TMTC4 SH3GLB2 RPS20 ACYP2 PGS1 TECR BHLHE41 RPL19 TYMS FUS HINT3 C21orf91 SYNJ2 ACO2 PLLP SDHAF2 XPR1 TAF1D RPL36 CDRT4 RNASEH1 DDX39B JUP EPC1 YBX1 DPYSL2 SYT11 PSMD10 RGS2 CNTNAP2 ADGRL3 EIF4G2 CTSO ADSL SLC48A1 CYB561D2 LAMTOR1 SH3TC2 SRSF2 RBBP7 ARHGAP22 PDE1C ALDOC CLCN6 PRDX2 ZNF655 UBE2F TMEM8B ANKRD44 FBXL7 FOXP1 MAGI1 USP32 TF LYPLAL1 GSK3A ZNF493 PPIF GRHPR CDK6 KLF15 HNRNPL CRAMP1 FILIP1 GOLGA7 FHIT COA3 NTM PTPRK GPRC5B ZNF280D HNRNPDL ANAPC5 RPS3A PDCD6 NPHP3 ARPC4 ENOX1 BIRC6 HS3ST5 NFS1 CPEB4 DOCK5 TUBB4A NLGN2 KCNJ2 GDAP1 EMC4 COL9A2 BACC1 TJP1 TMT1A RPS17 BEST1 MDM4 DNAJC18 MBNL1 ZNF536 RPS6KA5 USP21 WDPCP ATAT1 MAG SAV1 MATR3 EZH1 SEPHS2 CLOCK RPL18 RAD51B ZNF195 MYCBP2 DEDD ARB2A UVRAG PPP1R21 HNRNPA1 HEXA PCSK1N S1PR5 DLG2 GAMT FTH1 ELF1 EXOC6B XPO6 TIMM10B PCDHGA1 NBR1 RPL28 SNX29 LRRC59 DOCK3 ITPK1 RFTN2 NFIX ZNF3 NICOL1 TBC1D5 TOMM7 PTPMT1 SERINC3 RPL29 CPQ CCNG1 MRFAP1 CAPNS1 SLAIN1 TTLL3 DNAJB6 DNAJB4 NPDC1 U2AF2 PTGDS CHD9 PTP4A1 TOR1AIP1 RBBP6 SORT1 KIDINS220 NSRP1 HECW2 CLASP2 TMEM205 TJP2 TRPS1 ASTN2 CDKN1C MYRF CCDC91 CSNK2B LRRC4C DICER1 PPP1R12B CCDC122 RPL22 HIGD2A ELAVL3 RASGRF1 SMYD3 NCOA4 PRR18 FOXP4 SRRM2 KIFBP SLC25A13 LEPROTL1 ATF3 ANKRD26 SFSWAP TSPAN5 PLCG1 PAIP2 RFFL IFI27L2 NLK TRAPPC4 LRP1B PPP2R2B IGSF11 NPC2 ELOF1 ZNF619 LRRTM3 PCBP1 NAPA NME2 IL1RAPL1 PCSK7 CNBP STT3A STAG2 GNPTG ID1 PCBP2 TMX2 HERC4 TANC2 EI24 RAPGEF6 RAD50 SUN1 RPS14 ABCF3 FKBP1A RNMT CSRP1 PHF10 MYDGF ZBTB7A PKN2 GRIA2 TMEFF2 OPALIN SPP1 SBDS NR4A2 PSD3 EVI2A MGRN1 S100B MAFB RPL17 ARID1B NDE1 ANK2 MRPS28 CCDC47 KIAA1328 HSPA8 PDAP1 DDHD2 TNNI3K SQSTM1 RNASE1 FOSB CRYBG3 NAGK C22orf39 CFL2 NLGN1 TAF9 SRP19 CTSF FOLH1 CHURC1 GRID2 RBM23 SHISA2 PLCL1 RDH5 STRADA LGALS1 ROBO1 PHF14 KIF21A IGF1R EWSR1 C1orf56 ZNF664 CTSD KHDRBS1 LACC1 UBA1 RYBP WDR83OS RHOA SFPQ ZNF148 CTDSP1 SERINC1 NKAIN2 PSMA1 ANKHD1 RABL6 CLTA MLF2 HCFC1 PEG3 KIF13B FBXL3 EID1 SLC11A2 ANKIB1 ACTN2 STARD13 SWAP70 PKP4 RBFOX1 RPL37A FOS HECTD3 PPP1CB ARPC5 GTPBP1 KEAP1 OTUD7A POFUT3 CRHBP HNRNPH3 GABARAP EPN1 CSNK1G1 HNRNPU NDUFB5 C11orf71 TAX1BP3 B3GAT1 ELAPOR2 SUN2 FUT8 VRK2 CTTNBP2 AP3S2 LRRTM4 WBP2 PLEKHH1 EDIL3 SCFD2 PSMD9 FIP1L1 GNA11 VAMP2 IMMP2L BAIAP2L2 PSMA6 LRRFIP2 SYNGR2 SLC22A17 SGMS1 ZSWIM6 ELK4 MAN2A1 ACTB MAP3K7 ACTR1B SNRNP70 NDUFA12 LDLRAD3 RPL35 FKBP2 KMT2C JUNB TYRO3 GALNT13 TGOLN2 BRD8 PHF19 DCTN1 AKAP6 TUBB2B H2BC21 TMEM14B AGAP1 DPH1 FAM234A RBM27 RPS7 FRMD4B ZBTB20 MARCHF1 LUC7L2 ARPC1A PCDH9 MFSD6 EEF1E1 MAP1LC3B COL18A1 ID2 DPY30 ALCAM PIEZO2 BMX CARNS1 MAP4K4 ATP10B ATXN7L3B TMEM179 FADS1 PIP4K2A COX16 DNAJC1 HOGA1 CCNK COX6B1 EEIG1 EXOC4 ZNF585A SUMO2 CALM2 RASGRF2 BMI1 MKLN1 EPB41L3 PUS7L SREBF1 SSH2 FRYL MCRS1 ST18 GOLT1B SEC24D POLR2A DLC1 IFT80 ZNF395 MOG TOMM20 ALAD PIP4K2B AAR2 YIPF4 KCTD8 MAN2A2 CCDC85B CTNNB1 TMEM80 EPM2AIP1 ERF GCA SMURF1 KANSL1 DHX33 RAPGEF2 NSMCE2 GSK3B PYCR2 DUS1L SMOC1 CDC42BPA TSNAX CLK2 CDH23 TMBIM4 HNRNPA2B1 QTMAN TNRC6B SEC61A2 RPL18A KRTCAP2 ZNF133 CANX PTPRD JUN SPATS2L NDUFA13 SLC26A2 SNX12 HNRNPUL1 LRRC1 TRIM59 RPS24 UBR3 ZNHIT3 USP22 ABHD12 POGZ PADI2 SGIP1 ANKRD12 TCEAL6 TESK2 LAMP2 SF1 SRPK2 ARRDC3 TERF2 TM2D3 RAB4B NCOA7 RPS10 ZNF275 COX14 CCDC152 SELL CMTM5 RPL21 B2M MYL6 COX6A1 PBX4 NFASC LUC7L3 IKBIP DIP2B GPM6B OMG RALGAPA1 ST6GALNAC3 ELMO1 KIF13A EIF2AK1 UBE2E2 COX5B MT2A ADK PIAS3 RPL23A TBCK PNRC1 ADAMTSL1 LRRC8D RPL3 TMEM98 INTS3 ATF7 FAM221A WDFY3 C2orf42 TMEM231 PFN2 HIVEP3 RPS2 ELMO2 SAP30 ERCC6L2 RPSA CHRM5 ATOX1 DCAF8 BET1L LMTK1 CRYZL1 RBM34 ARF1 SRPRA PSMD2 ZDHHC20 APBB3 ITCH HNRNPD ARHGAP1 PLA2G4B PAAF1 ZNF708 AUTS2 MAL STRN3 RPL8 PRPF8 GNAI2 NALCN PLIN2 FLCN DOCK4 JUND COX7A2L COG1 CSPP1 GDI1 CLCC1 ATP2A2 CBFA2T2 SAMD4B MAP7 APLP2 BCAS3 TMTC2 MYO5A SFMBT2 KIAA1217 KHSRP ANKRD36 TSC2 APLP1 NUP62 PDE8A IFRD1 GREM1 SSPN CDH20 CAT DOCK10 SOX8 PHLPP1 TCF12 FLYWCH1 ESF1 PCYT1A ARFGAP2 SCHIP1 NDUFA10 PLXNB1 SGK3 PPP2CA EIF4G3 PCMTD2 SSR1 WWOX CYP51A1 USP39 TMEM117 RPS15 NPIPA5 CRADD HAPLN2 C18orf32 CLIP3 RNF5 IQGAP1 NEDD8 FPGT GET1 MBD1 CYB5R2 SARNP PPIE MLXIP SPHK2 NFIC METTL23 RPLP1 ATRX
Column: 41467_2022_28626_MOESM6_ESM.xlsx-Study_Adult_Jäkel_et_al-gene_short_name; 41467_2022_28626_MOESM6_ESM.xlsx-Study_Adult_Jäkel_et_al-gene_id
Caption: next identified genes that were differentially expressed over time using Monocle3 v0.2.3.0 (Supplementary Data **4**)  Supplementary Data 4

Paper: PMC8873234 (part 2 of 2)
